Gene lists read by software from the paper's tables and supplementary files (Rummagene). Names were converted to human gene symbols, whatever the organism studied; row order is not kept.

Genes (151): ABCF1, ABTB3, ACP3, ARHGAP45, ARPC4, ASGR2, ASXL1, ATF5, AZU1, BCL11B, BRAT1, CACNA1I, CBLB, CBX6, CCNT1, CCR7, CD6, CDC42SE1, CDK12, CFP, CHAMP1, CHTOP, CKLF, CNPY2, COX19, CREBBP, CSTB, CTC1, CTRL, CTSD, CYBRD1, DBI, DEFA1B, DEFA4, DESI1, DMAC2L, DMAP1, DYNLL1, E4F1, EDC4, EIF2B5, ELP2, EML3, ENTPD1, EVL, EXOSC1, FBXO32, FCGBP, GMPR2, GSE1, GTF2H5, H2BC12, HBD, HDC, HIBADH, HIC2, HMGN2, IFT38, IL16, INTS1, IQSEC1, ISYNA1, ITPR3, LCN2, LEMD2, LGALS3, LONP1, LRWD1, LSM1, MAP7D1, MED29, MEF2D, METTL16, MOV10, MRPS18C, MRPS33, MS4A3, MTMR14, MYO9B, NAT10, NME1, NOP2, NTPCR, P2RY11, PI3, PLA2G4B, PMPCA, POLR2C, POM121, PPP1R3E, PRDX5, QSOX2, RAB32, RAB5C, RASA3, RASAL3, RBX1, REC8, REXO1, RHBDF2, RNASE2, RNASE3, RNASE6, RNF130, RNF216, RPL23, RPL34, RPS4Y2, S100A12, SAFB, SBF1, SEC16A, SEC24C, SFMBT2, SGSM2, SLPI, SNX29, SPG7, STK10, SURF6, TCN1, TELO2, TFF3, TGFBRAP1, TJAP1, TM2D1, TMEM175, TNK2, TNPO2, TRABD, TRRAP, TSHZ1, TYK2, UBN1, UBTD1, ULK1, UQCRB, URGCP, VAMP5, WLS, YJU2B, YY1AP1, ZNF212, ZNF362, ZNF395, ZNF446, ZNF672, ZNF746, ZNF827, ZSCAN18, ZSWIM4
Column: main.nxml--Gene_symbol
Caption: were down-regulated and 59 up-regulated in the cases compared to controls (Fig. 1 , **Table 2**)  Differentially expressed genes in PBMCs in schizophrenia compared to non-psychiatric controlsUp-regulatedASGR2RNASE3RNASE2ARPC4TCN1SLPIRPL34ATP5SC9ORF16VAMP5RNASE6CKLFEXOSC1WLSGTF2H5CYBRD1HIBADHNTPCRCFPDYNLL1CTSDPPPDE2ENTPD1DEFA4NME1LSM1TFF3CSTBRAB32MRPS18CCNPY2UQCRBC18ORF10DEFA1BHIST1H2BKAZU1ACPPRNF130LGALS3RAB5CHMGN2RPS4Y2S100A12HBDPOLR2CLCN2MS4A3DBIC19ORF70TM2D1GMPR2CHMP3 (VPS24)CDC42SE1MRPS33PI3PRDX5RPL23UBTD1RBX1Down-regulatedTRRAPCCR7EVLZNF827BRAT1LEMD2C16ORF58E4F1RNF216IL16HMHA1CHTOPIQSEC1CBLBLRP5LSAFBPLA2G4BSGSM2SEC16ALONP1SEC24CMTMR14CD6TYK2CBX6RASAL3STK10FAM153BC7ORF54CLUAP1BTBD11P2RY11TJAP1ITPR3TMEM175TGFBRAP1SURF6NOP2PMPCACTC1ZNF212ASXL1CDK12MEF2DCOX19UBN1SNX29REC8RHBDF2MOV10QSOX2URGCPC19ORF6NAT10YY1AP1EIF2C2 (AGO2)PPP1R3EINTS1ISYNA1ANP32A-IT1FCGBPSBF1SPG7EDC4REXO1METTL16C9ORF91ZSCAN18CACNA1IHIC2RASA3BCL11BHDCTSHZ1MED29FBXO32LRWD1SFMBT2ATF5TNPO2CREBBPCTRLC17ORF63ZNF672POM121ULK1TELO2ZNF446ELP2ZNF746ZNF395TRABDCCDC130MAP7D1TNK2ZNF828EIF2B5EML3ABCF1CCNT1MYO9BZNF362ZSWIM4KIAA0182DMAP1

Genes (219): ABCF1, ABTB3, ACP3, ANKRD36B, ARHGAP45, ARPC4, ASGR2, ASXL1, ATF5, ATF7IP, AZU1, BAP1, BCL11B, BEX1, BIN2, BTBD17, CACNA1I, CBLB, CBX6, CCDC50, CCNT1, CCR7, CD6, CDC42SE1, CDK11A, CDK13, CFL2, CFP, CHAMP1, CHCHD1, CKLF, CLGN, COX19, CREBBP, CSTB, CTRL, CTSD, CYBRD1, DBI, DEFA1B, DEFA4, DESI1, DGKB, DMAC2L, DMAP1, DNAJC19, DNASE1L2, DYNLL1, E4F1, EDC4, EIF2B5, ELP2, EML3, ENTPD1, EVL, EXOSC1, FAM162B, FBXO32, FCGBP, FGF9, FICD, FITM1, GDAP1L1, GIGYF2, GMPR2, GSE1, GTF2H5, H2BC12, H2BC9, HACD1, HBD, HDC, HIBADH, HIC2, HMGN2, IFT38, IL16, INTS1, IQSEC1, ISYNA1, ITPR3, KRCC1, KRT84, KRTAP1-5, LCN2, LEMD2, LGALS3, LONP1, LRWD1, LSM1, MAST4, MAU2, MCM3AP, MED29, MEF2D, MEMO1, MFAP3L, MOV10, MRPS18C, MRPS33, MS4A3, MTMR14, MYO9B, NAT10, NME1, NNT, NOP2, NOVA2, NRG1, NUDCD2, OR10Q1, OR4M2, P2RY11, PEX12, PHYH, PI3, PINK1, PITPNM3, PLA2G4B, PLEKHG4, PLSCR1, PLXNA1, PMPCA, POLR2C, POM121, POMT1, PPP1R3E, PRDX5, PTGIS, QSOX2, RAB32, RAB5C, RASA3, RASAL3, RASL12, RBX1, REC8, REXO1, RHBDF2, RNASE2, RNASE3, RNASE4, RNASE6, RNF130, RNF216, RPL23, RPL34, RPS4Y2, RXRG, S100A12, SAFB, SBF1, SEC16A, SEC24C, SERPINB8, SFMBT2, SGSM2, SLC25A34, SLC25A40, SLC35F2, SLC5A1, SLC6A15, SLPI, SPG7, SPINK4, SPTBN1, STK10, STK32B, SULT1B1, SURF6, SYNGAP1, TCF20, TCHP, TCN1, TELO2, TFAP2D, TFF3, TGFBRAP1, TJAP1, TM2D1, TMEM14A, TMEM175, TMEM218, TMEM45A, TMSB15A, TNFSF13, TNIP3, TNK2, TNPO2, TPM2, TRABD, TRRAP, TSHZ1, TYK2, UBE2C, UBE2O, UBN1, UBTD1, ULK1, UQCRB, USH2A, VAMP5, WDR93, WIPF1, YJU2B, YY1AP1, ZEB1, ZNF212, ZNF226, ZNF275, ZNF362, ZNF395, ZNF417, ZNF446, ZNF672, ZNF746, ZNF827, ZSCAN18, ZSWIM4
Column: mmc1.docx-1-Gene_Symbol_Illumina_Probe_ID

Genes (14): CREBBP, DMAC2L, ENTPD1, GMPR2, GTF2H5, ISYNA1, LONP1, MTMR14, MYO9B, NME1, PMPCA, POLR2C, SEC16A, TRRAP
Column: mmc1.docx-5-Associated_molecules

Genes (36): ACP3, ARPC4, CDC42SE1, CSTB, CYBRD1, DBI, DEFA1B, DEFA4, DYNLL1, ENTPD1, EXOSC1, GMPR2, GTF2H5, H2BC12, HBD, HIBADH, HMGN2, LGALS3, MRPS18C, MRPS33, MS4A3, NME1, POLR2C, PPIAL4A, RAB32, RAB5C, RBX1, RNASE6, RNF130, RPL34, S100A12, SLPI, TCN1, UBTD1, UQCRB, VAMP5
Column: mmc1.docx-7-Gene_ID

Paper: PMC7094548
